Paper: PMC12592324
Source: Rummagene, which extracts columns of genes from supplementary tables. Genes are given as human symbols even where the study used another organism, and not in the table's order.

Column: 42003_2025_8897_MOESM4_ESM.xlsx-Figure1_AB-RBP_name
Genes (160): A1CF, ACIN1, AGO1, AGO2, AKAP1, AKAP8L, ALKBH5, ALKBH8, ANP32A, APOBEC3H, ATXN2, BAZ2A, BOLL, CAPRIN1, CAPRIN2, CDC40, CELF1, CNOT7, CNOT8, CPSF6, CRKL, DCP2, DDX17, DDX21, DDX3X, DDX42, DDX50, DDX54, DDX55, DDX59, DKC1, DROSHA, DUSP11, EIF2S1, EIF4A2, EIF4A3, EIF4G2, EIF5, EIF5A, EIF5A2, ELAVL1, ERI3, ETF1, EZR, FAM120C, FASTKD1, FKBP4, FLNA, FNDC3A, FUS, FXR1, GANAB, GPATCH1, GRN, GRSF1, HDAC2, HDGF, HEATR6, HLA-A, HNRNPAB, HSP90B1, IGF2BP3, JUN, KHDRBS3, KHNYN, LARP1, LARP4, LARP7, LRRC47, LRRC59, LUC7L3, MAPRE1, MARK2, MBNL2, MEX3C, MKI67, MKRN1, MOV10, MRPL10, MRPL27, MRPL44, MTPAP, MYH9, NAA15, NAP1L4, NCOA5, NDUFV3, NELFE, NFX1, NOP2, NOP56, NSRP1, NUFIP1, NUFIP2, NXF1, PDIA4, PEBP1, PNISR, PNN, PNPT1, POLR2A, PSIP1, PUM1, PURA, PURB, RANGAP1, RAVER2, RBM15, RBM17, RBM23, RBM33, RBM38, RBM41, RBM48, RBM6, RBMX2, RRBP1, RTF1, SAFB, SART3, SLBP, SMG6, SNRPA, SNRPA1, SRFBP1, SRPK2, SSRP1, STAU2, SUCLG1, SUPT6H, SUPV3L1, SYF2, TARDBP, TDRD3, TIAL1, TPD52L2, UBE2N, UNK, USP10, UTP18, UTP23, UTP3, VCP, WDR3, WDR43, XPO5, YTHDC2, YTHDF1, ZC3H13, ZC3H4, ZC3H8, ZCCHC7, ZFP36L1, ZNF106, ZNF326, ZNF346, ZNF622, ZNFX1, ZRSR2, ZYX

Column: 42003_2025_8897_MOESM4_ESM.xlsx-Figure1_AB-GeneID
Genes (77): A1CF, AGO1, AGO2, AKAP1, AKAP8L, ATXN2, BOLL, CDC40, CELF1, CNOT7, CPSF6, DDX21, DDX3X, DDX42, DDX55, DDX59, DKC1, DROSHA, EIF2S1, EIF4A2, EIF4A3, EIF4G2, ETF1, FASTKD1, FKBP4, FUS, FXR1, GRSF1, HDGF, HNRNPAB, IGF2BP3, KHDRBS3, LARP1, LARP4, LARP7, MARK2, MTPAP, NAA15, NELFE, NFX1, NUFIP2, NXF1, PNN, PNPT1, PSIP1, PUM1, RBM15, RBM17, RBM23, RBM41, RBM6, RBMX2, RTF1, SAFB, SART3, SLBP, SNRPA, SRFBP1, SRPK2, SSRP1, STAU2, SUCLG1, SUPT6H, SUPV3L1, TARDBP, TIAL1, UNK, UTP18, UTP3, WDR3, WDR43, XPO5, YTHDC2, ZC3H8, ZNF106, ZNF326, ZNF622

Column: 42003_2025_8897_MOESM4_ESM.xlsx-Figure_4_DEF-Unnamed_4
Genes (6): GAPDH, IFNB1, IL1B, TLR2, TNF, YTHDC2
